Paper: PMC10591420
Source: Rummagene, which extracts columns of genes from supplementary tables. Genes are given as human symbols even where the study used another organism, and not in the table's order.

Column: 12885_2023_11340_MOESM2_ESM.xlsx-Sheet1-Unnamed_0
Caption: retrieved from one previous research [11], and the specific genes are shown in Table **S1**  Supplementary Material 2
Genes (223): AMELX, SMOC2, VWA1, SPOCK2, DCN, MATN2, RECK, NPNT, FBN1, ADAMTS5, ITGA3, COL12A1, ADAMTS1, ADAMTS7, CERT1, OPTC, FBN3, ITGA6, EFEMP1, AGRN, UNC5C, SPOCK3, ECM1, UNC5D, ITGAX, HAPLN2, MEGF6, SPON1, COL6A2, ITGAV, SPARCL1, TIMP2, CTSB, ITGB7, EVA1A, COL4A1, SDC4, VTN, ITGA4, COL8A2, FN1, FMOD, GPC2, ITGB3, GPC5, LAMB4, MMRN2, ADAMTS10, MMP2, ITGA2, ANG, ADAMTS15, ITGA7, COL4A3, EGFL6, COL5A1, ITGA8, P3H1, TGFBI, NID1, LAMA4, PAPLN, THBS2, EVA1B, CSPG4, LAMC3, CCDC80, COL13A1, MMP1, MMP14, ADAMTS2, LAMB2, ITGA9, ADAMTS18, UNC5B, ITGA5, GPC4, LOXL4, MEP1A, TLL1, EVA1C, FBLN2, ACHE, COL6A1, ITGA1, ADAMTS17, ITGB1, ADAMTS8, ADAMTS14, GPC1, AMTN, CST3, CTSA, TENM4, LAMA2, TENM2, FBLN5, COL18A1, COL4A5, ROBO1, SDC1, LOXL2, ROBO3, LUM, FREM3, VCAN, MMP7, HSPG2, ADAMTS4, COL4A4, EFEMP2, ITGB4, HMCN1, FGF9, MEGF9, BGN, HAPLN1, COL8A1, ACAN, ITGA10, TNC, PODN, EGFLAM, ADAMTS13, MEP1B, DDR2, USH2A, UNC5A, ISLR, DDR1, COL4A6, TINAG, COL28A1, MATN1, PXDN, SERPINF1, SLIT2, NELL1, SMOC1, COL9A3, RPSA, MPZL2, LAMA1, LAD1, THBS4, OGN, ITGB6, NTN4, SEMA3B, ADAMTS9, NID2, MMP26, ITGB8, LAMA5, ADAMTS6, SLIT3, ROBO2, LAMA3, SPON2, NTN1, ADAM17, PTN, CTSD, FRAS1, DCC, ITGB5, MUSK, COL9A1, FBN2, COL9A2, TIMP1, MMP21, LAMB1, P3H2, ADAMTS3, ITGA2B, ADAM9, COL17A1, MMP17, GPC6, CD44, PHF13, COL4A2, THBS1, ADAMTS19, PXDNL, TENM1, SLIT1, ADAM10, SPARC, FBLN1, COL15A1, COL7A1, LOXL1, ADAMTS16, ITGB2, LAMB3, MATN4, GPC3, SPOCK1, COL2A1, LAMC1, SMC3, FREM1, DAG1, TENM3, CD151, NELL2, ROBO4, POSTN, ITGAM, COL14A1, FREM2, TIMP3, PTPRF, TGFB2, HMCN2, TINAGL1, ADAMTS20, BCAN, COL6A3, COLQ, LAMC2

Column: 12885_2023_11340_MOESM2_ESM.xlsx-Sheet2-Unnamed_0
Caption: retrieved from one previous research [11], and the specific genes are shown in Table **S1**  Supplementary Material 2
Genes (7): PXDNL, ECM1, FBN1, LAMA2, CSPG4, ADAMTS9, SERPINF1

Column: 12885_2023_11340_MOESM2_ESM.xlsx-Sheet4-Unnamed_0
Caption: retrieved from one previous research [11], and the specific genes are shown in Table **S1**  Supplementary Material 2
Genes (77): TINAGL1, COL4A6, SMOC1, LAMA4, UNC5C, ITGA5, ACAN, GPC2, PXDNL, FREM3, THBS1, MATN2, ITGB3, FRAS1, SLIT2, ADAMTS4, COL14A1, ADAM10, ITGB6, MUSK, SMOC2, NTN1, TENM2, EVA1A, FBN2, FBLN5, HSPG2, LOXL2, HMCN2, AGRN, FREM1, HAPLN1, CSPG4, MMP1, ECM1, EVA1C, P3H1, COL6A2, COL7A1, FGF9, ITGA8, FBLN2, MMP14, PODN, OGN, ADAMTS9, TIMP2, SPARCL1, ITGA3, GPC6, SERPINF1, HAPLN2, FBN1, LAMA2, ITGA7, COL2A1, SPON1, ITGA9, CCDC80, EFEMP1, COL4A4, DCN, ADAMTS7, ADAMTS8, RECK, ADAMTS1, GPC3, SLIT3, ITGA1, OPTC, ITGB4, LAMC2, ADAMTS20, ADAMTS15, DDR2, LAMC3, ADAMTS5
